Paper: PMC4426843 (part 4 of 10)
Gene lists read by software from the paper's tables and supplementary files (Rummagene). Names were converted to human gene symbols, whatever the organism studied; row order is not kept.

Column: supp_btv023_supplementary_table_3.xls-miRanda_Targets-Yan
Caption: Supplementary Data
Genes (957): NOL9, ATP6V1C1, SLC35E4, SCP2, IL17RD, AKAP11, KRABD3, OTUD7B, NPC1L1, TRPC1, ZNF154, TET3, NR3C2, FGF12, TRIM71, RTTN, SHANK2, CDRT4, ACSF3, CFLAR, PTK2, KCTD7, SYT1, SH2B3, MMAA, PTPN14, PAPOLA, PRLR, CSNK1G1, LCOR, PSMA2, MPHOSPH9, GPR180, SNX27, RASA3, GLP2R, SORCS1, MARVELD1, EIF2S3, MBTD1, PYGO2, CCNT2, SPAST, PAK3, SCG3, TFCP2, ZNF283, FOXO3, CD38, TMCO6, OLFM2, G2E3, ARMC10, IRF6, RNF169, CDC50B, PLEKHG2, ADAM22, ROPN1B, UTS2B, FAM13A, TMOD1, RBMS1, HLF, MTO1, FOXP2, DCP2, PRRX1, DPYSL3, EIF4E, NSUN4, CSNK2A2, ITGAV, HMGXB3, SCUBE1, CLDN18, AFF1, MXD1, PDZD8, SREK1IP1, SMAD2, TOMM40L, KRABD4, POM121, CTNNA3, POU6F1, BMP7, POU3F3, B4GALT5, ADAM19, SRSF3, CXCL16, SLC6A2, USP31, ZNF280C, MTERF4, DOCK4, NSD2, CHMP1A, CENPP, PSMA5, EIF1AX, CKAP2, ITCH, UHMK1, SPTSSA, SLC8A3, SLC16A7, DNTTIP2, KRAS, TDG, OPA3, PEAK1, SERAC1, ETV3, BRWD3, SMG1, TMED10, RPL35A, AJAP1, GGA2, ANKDD1A, WWC1, NF1, BMPR2, FGGY, TNFRSF11A, MYBL1, TMX4, CCNG2, LYSMD4, ATP10A, TRIM10, KPNA6, NR1I3, HMGA2, MMAB, MAPRE2, ABCC5, HIPK2, DTNA, RPP14, TMEM237, PTCD3, GPR37L1, DLG2, IDH3A, RTKN2, PTGER3, POLR1A, ZNF705B, ZNF714, DYRK1A, KDM5A, CDCA7L, CD209, SRSF12, HCAR1, DGCR6, EFNB1, DEK, BLM, PTPRB, AGFG1, IL1RAP, FIGN, MTMR3, PSMD12, GRPEL2, TRIT1, SLC38A6, SCN4B, TMED8, SENP6, GP5, VNN1, CDH5, NDUFS1, PPM1K, VPS13B, CLCN5, RYK, RBM6, PAFAH1B1, YWHAZ, RPGRIP1L, WNK1, WIPF2, ASXL2, CBFA2T2, SRGAP2, PAQR8, CAST, CTIF, HACD4, MECP2, CEMIP2, SUN2, MAB21L2, UBE3A, INTU, BCAT1, UBE4A, LRRK2, PTCH1, SLC29A2, DCTN4, NCKAP1, DYRK2, NUP155, BCLAF1, AP3S1, KMT2A, IPO5, JOSD1, GABRG1, AQR, BRAF, PRPH2, SCAI, ACVR1C, CACNA1E, SLC1A2, LHX6, NIPA1, ZC3H6, STRIP2, SP1, PTPRT, SEPTIN7, MAT2B, NSL1, PAFAH1B2, PIP4K2B, MPZL3, MLLT3, SLIT3, ZNF326, UBQLN1, HERC4, ATG16L2, UBR1, TULP4, ZBTB34, AXIN2, ATP1B1, TGFBR1, ATP7A, RIOX2, ALDH7A1, FMNL3, QTMAN, ATP6V1B2, ZHX3, LSS, ZNF3, ST6GALNAC3, POM121C, RAB8B, RAB3B, YIPF6, CUX1, PIK3CB, SLC6A5, SHPRH, RBFOX2, NHS, MGAT5, KCNN3, PLOD2, ZNF354C, BMPR1A, LRP10, TSPYL1, HECW2, SPRTN, COL19A1, FRK, MLEC, SCN3A, CHTOP, NOTCH2, SUCO, IVD, RNF217, UBXN2A, SEC22C, COG5, YAF2, CYP19A1, RAD23B, TBC1D31, AMACR, TRIM59, NRG3, MAP1LC3C, SLC16A10, TREML2, LRP12, SLC60A1, BAG5, TRABD2B, NR2C1, RCOR1, PGR, GRIK3, MYO5B, PIKFYVE, ARID5B, PRUNE2, VPS35, AMPH, RP2, TEP1, CHFR, VAMP4, SLC24A3, MTMR11, KSR2, PHF21A, PIAS4, OR2W3, FZD3, TBC1D9, XPO4, FBXW2, PHC3, RNF152, WDR6, ONECUT2, ZNF705D, UBR2, EYA3, RUFY3, ING5, ASB4, PEX26, SKI, FPGT, SIK3, PRNP, CRB1, VGLL4, ALDH1L2, SH3YL1, ATP2B2, SS18, CCND2, PPIE, CHODL, IGFBP5, PTBP2, CBX5, BBX, LSAMP, PIGN, SAR1B, CRIM1, DAG1, HACE1, KIF1B, RO60, TRIM5, ATP9A, PLEKHA3, NUP58, ALPK3, PWP1, FOXO1, SRCAP, UBE2W, EPB41L4B, NUAK2, HIF1AN, MFAP3, CBL, PITPNA, FER, ATP6AP1, MYOCD, SERTAD2, NCKAP5, TRPC4, CDK9, ZNF208, NAP1L1, RASA4, SLC6A6, GLYCTK, ZNF550, LNPK, TMEM107, DDI2, NCOA5, NFAT5, MAP7D3, IFT56, AAK1, ARFGEF3, CEP43, RBM8A, ZNF207, BACE2, PCGF5, TANC2, PBX1, SLC22A3, ZNF106, RIPPLY3, GPRC5B, CASP1, M6PR, GATAD2B, AFTPH, KCND2, LMO3, B3GALT5, BAG4, RAB30, MDM4, SPOPL, NDUFS2, BNC2, RHBDL3, GFOD1, GUCY1A2, NSD3, PLEKHA8, CPSF6, DGKD, ZNF470, LIX1L, ABCA5, JAG1, ZNF333, KIRREL1, SMYD2, KAT7, TBL1XR1, CSRNP3, LILRB4, TMEM33, GRIA3, COG1, SNU13, GNL1, NCALD, ACSBG1, CAP1, KDSR, ELK4, FITM2, SEC24A, UBE2F, MTMR4, ZNF701, ATF6, HGSNAT, FBXO22, ACP6, USP28, AR, YPEL1, RBP1, CLU, TK2, ZNF367, NR6A1, PRKAR2A, DOCK5, CHMP2B, BEAN1, COPS2, TFAP2A, NMNAT2, GRSF1, CLMN, ATP2A2, KLF12, PCSK7, ZDHHC21, HDAC2, HIF1A, SPECC1, PTCHD1, KCNJ6, API5, SBNO1, TXK, B3GNT5, B4GALT4, RPL7, DCX, MAPK1, CREBRF, PRKAA2, GFAP, METTL8, RPL32, BCAP29, CLCN4, STK4, STRBP, HEMK1, MEGF9, RC3H1, SLC35D1, PHACTR1, GOLGA1, FSD1L, MAGEC2, DNAJC10, VPS52, LRPAP1, GAS7, SOX17, IL13RA1, PCDH19, RBMX, PLCB2, NPLOC4, NR4A3, PAX5, KDM2B, GYG2, CCDC85C, MAP7D2, TRIM13, TTL, PYGO1, CDK2, OCLN, UGCG, ANTXR2, DCLRE1B, KIF13B, RB1, PPP2R5C, PRPF38B, ERCC4, ZKSCAN5, PALM2AKAP2, FOXK1, DUSP5, HMGCR, PDGFD, ELP1, MAPK14, ENAH, ANKRD27, GNG4, PIEZO2, TMEM106B, GMFB, SULF1, ULK2, RAPH1, ZMIZ2, CALHM5, SLC7A11, SLC25A48, NEMP1, HELLS, GRIA4, KPNA1, INO80D, TEX9, FMN1, DUSP7, TRAM2, GPBP1L1, PRR5L, PPP6C, SULT1B1, MAPK10, ZFC3H1, CNTNAP3, MOB4, MAP3K9, METTL2B, STARD5, ELOVL7, NAA50, LONRF1, PMAIP1, CCNT1, ZNF789, ZNF655, PIK3C2G, AKAP13, RANBP3L, UBA6, STK17A, WDR4, TPD52L2, BARD1, PPP1R3B, NTRK2, CCNF, EXPH5, OGFOD3, SOX6, MAN1C1, EIF4E3, DNAJC16, FKBP5, PGAP1, DENND6A, PTPRD, TNPO1, ERC1, BNIP2, GSPT1, STK35, CEP97, TIAM1, HHEX, GTF3C4, ZRANB3, MRPL28, OLFML2A, ZBTB8B, NAV1, MSI2, POU2F1, OSTM1, PCSK5, SSX2IP, PCMT1, IL6R, DCUN1D3, ANKRD40, PPIG, PLXDC2, VAPA, MRPL44, INSC, DUSP19, TMT1A, CTBS, CDH11, ZNF451, IFI44L, BSN, SNIP1, PCSK9, ZNF623, CRIP1, GPAT4, ATF2, KIF5C, MKNK2, UBE3D, ATM, KMT2C, KDM7A, PLEKHA2, LMBR1, FLCN, SLC4A10, DAPK1, NEBL, IDS, SPON1, CNTNAP3B, USP24, DERL2, GJB1, ATR, PRDM6, SUGT1, PHF3, MUC4, SH3BP2, KPNA3, SSR1, ZNF736, SCN2A, ARPP19, ZNF436, PPP1R2, BRPF3, KCNC2, RALGAPB, TRIM67, ZNF490, CD164, RAB11FIP5, RBPMS, RNF125, PRDM2, CRTC1, SGK3, CELF1, RNF40, UBQLN2, PIK3C2B, ABCG5, FBXL5, TXNRD1, CLSTN2, RICTOR, BTBD9, RINT1, GPM6B, GRIN2B, ALS2CL, SIGLEC1, MTMR10, BPNT2, PCYT1B, CNKSR3, DNAJC21, ZBTB37, ROCK1, SELENOI, POU3F2, OSBPL10, HPS4, LPP, C3orf38, FAM135A, CCR9, GNS, ABL1, ARGLU1, PPP2R5E, TSC1, TRDMT1, USP49, DPPA4, PANK3, SLC26A7, SLC22A23, KIF21B, RASSF4, CHIC2, IGF1R, OPCML, GAN, TEAD1, SEMA5A, ILF3, SCD5, RAB11A, CFAP91, ZMIZ1, SLC30A4, SERBP1, AFF4, KLHL21, BRD1, HAS3, CNIH4, DAB2IP, CD47, HAUS2, ZNF592, RIMKLA, CD93, USH2A, CELF2, CNNM2, ELFN2, HIPK3, UBE2H, RIN3, COG6, PPARGC1B, GAB1, UEVLD, WAC, KLHL15, ZNF285, CHD5, ASXL3, UNC5D, SMAD5, STX7, ARHGAP12, STAU2, RREB1, SPRY3, TMEM18, BMP3, NLRC3, GPD2, PGM3, PPHLN1, PDE11A, ALG2, EPC2, SERPINB1, GJA5, TNS1, HERC2, CNTN5, ADAM28, VMA21, STK32A, PREPL, JCAD, LARP4, ZKSCAN8, KCNAB2, ARF4, KMT5A, CNOT7, FOXN3, GLYR1, PDE12, RYBP, SBSPON, ZNF286A, WAPL, PARVB, ZBTB25, CAND1, TRIM33, RAB11FIP2, ZMYM2, FXN, SOD2, SFMBT2, ITSN1, TMEM132B, GNG2, ZNF562, TNR, H6PD, SFT2D2, MAFG, PAK2, DLG1, RIC3, POGK, COL1A1, BRWD1, PLA2G4F, MUC13, TNRC6B, DBNL, SCN2B, LPAR1, ACOT11, SLC5A3, CDK6, SORBS1, NUDT21, SH3PXD2B, GPAM, CMTM6, CSNK1A1, INPP5D, PARP1, VANGL2, MGAT4A, BBS4, THOC3, SLC4A4, IRAK3, CORO2A, AMOT, TMED4, SCAMP5, ATP1B3, ARRDC3, SUFU, OSBPL3, NEXMIF, PARM1, CDC14B, MOV10L1, RGS1, GM2A, ADGRE2, GOLM1, MTREX, DCBLD2, ZNF780A, ABL2, GFOD2, SNX18, SPAG9, GOLGA3, YY1AP1, CADM2, TCF4, UBE2Z, NFASC, ZNF621, EDRF1, KCTD2, MEF2D, GRIN2A, ZNF529, SKP1, CDC23, DGKH, CD320, FZD6, LARP1, STAU1, FAT3, MKLN1, RAB40B, ZBTB8A, PAIP2B, SERF2, ALG9, AKAP12, GABRA4, SLC31A1, PPARA, ATP2B1, PYURF, MICOS10, PAX2, CACNB3, CREBBP, BACH2, PCYT1A, CYTH1, PSD3, SP4, MAP3K20, SNAP25, UNC5C, NFIA, ZBTB18, CREB3L2, MTCL3, IPO9, IRF1, SEC14L5, DDX46, OXNAD1, SRGAP1, PHACTR4, CECR2, CNOT6L, UBE2K, ARHGAP18, UBE2G1, SV2B, UTP25, ELAVL1, PRKCA, ENTPD5, ZBTB44, INSR, DDX4, ZBTB43, SMAD4, HAL, FGD4, LMX1A

Column: supp_btv023_supplementary_table_3.xls-miRanda_Targets-Zhang
Caption: Supplementary Data
Genes (785): ARHGAP36, MED22, PSMD5, NUDT18, STARD9, CAPN13, GRIN2A, WNT9B, EIF4E2, PRKAG3, KCTD16, STK25, USB1, UNC5C, MAFK, RNASEH2C, ZNF285, CPTP, IL24, PPIE, ARL3, DELE1, RNF40, RAB17, AJAP1, IYD, LRRN2, CDH1, ERBB3, SEC14L2, NTNG1, LSM4, HSPA14, TXNDC5, ZNF500, APC2, SPECC1, LRP1, DGCR2, GCK, KMT2C, UBR4, ZNF618, MAML2, ELFN1, TTF2, CD79B, ANKH, SLC23A2, KHK, CCT5, RBFOX2, FYRD1, EMP2, SYK, NLRP1, SLC39A13, DTNA, SLC28A1, ITGAL, MYRF, SLC4A8, CNOT12, FLNA, SDR42E1, CASP10, SIRPA, CLSTN1, CTDSP1, PFAS, SNAI1, FAAP20, UCP3, PGPEP1, DNAH3, CORO2B, HPCAL1, LONRF2, RBM15B, ZFR, DAB2IP, ILDR2, ERCC3, MELTF, AFF3, KCTD20, CD22, SREBF1, AMER1, TRPM8, KLF13, NCS1, P2RX5, CIITA, ARL11, ZNF793, EPCIP, LANCL2, DGLUCY, RBL1, PCDH12, ADAMTS4, ERCC2, ADGB, AP2A1, TNFRSF10D, ABCA2, FES, TSPYL5, DCP2, DNASE1, PKP4, CYP27C1, VASP, TNNC1, GALNT1, CREB3L3, EPB41, AQP9, ITGA1, PTPN18, ITSN1, SLC1A5, PRELP, DEF8, CMKLR1, KCNH8, TRAPPC3L, GMPPB, AGTRAP, CTSA, CES3, SCARB1, PSD4, SPG7, SHPK, RASA3, PHETA1, RHOBTB2, CPD, NLE1, CD6, UNC45B, GPD1L, SYNPO, CTPS2, SORBS3, POFUT2, HS3ST6, SLCO4A1, LMO4, GTPBP10, SASS6, LBH, ERAP1, NIBAN2, USP6NL, RASL10B, DAZAP1, PLA2G4F, CDRT4, RHCG, SLC7A8, RELA, POLR2L, RFX6, RIMS4, HRH1, STAT3, RIPPLY1, MOCS1, IDH2, AMACR, FTO, VPS53, BCL7C, MGAT5B, COL24A1, SCN4B, PPM1F, RECQL5, USP2, MEF2D, AFF2, RBFOX1, ACOT11, TBL3, MSRB3, ATP2B2, SLITRK4, SNX17, ARL17B, PIK3C2B, DIDO1, WTIP, BBX, NOS1, ABCG4, AHSA1, NDUFS7, SHISA5, NET1, FOXP2, SNX33, VPS35, TMC6, COG5, GMFB, ITGB6, CD320, KCNC1, TLN2, USP42, NRIP2, GAN, MYO18B, SH3BP5, ADAMTS6, INPPL1, GPX3, UNC5B, DGKZ, PTPRK, SCAMP5, CDKN2A, EMILIN2, RIN3, STK24, RADIL, SLC5A3, ONECUT2, ITGB3, SLC46A1, GANAB, ZNF286A, PCDH19, MPI, WASF2, PUM1, SLC35E2B, KIF13B, ZNF148, APEX2, CEMIP2, CNTROB, ZNF354C, PLD1, NBL1, JDP2, ST18, GSG1L, MAP3K20, SIK3, CYP11A1, KCNAB2, TEP1, PDAP1, ATP10D, ADAMTS13, SREBF2, FAM53B, ZC3H7B, ARHGEF9, KCNJ6, DCBLD1, HDAC5, CARD14, CAMK2B, WDR48, XG, KCNJ10, THAP11, ABL2, DHX38, RGPD6, ASH1L, CACNB3, HHIPL1, EPHX2, SPHK2, IFT122, KSR2, CNNM2, AMZ1, TBC1D8B, ITGA2, REEP2, TIMM13, SBNO1, TPPP, RASGRF2, MDGA1, NFKBIE, SNX20, TEC, UNC13A, GNG4, GRIK3, BST1, STK40, PVR, DISC1, IGDCC3, EXT2, RNF26, B3GALT5, MICOS10-NBL1, BTRC, TBL1X, SEPTIN3, NFE2L1, SLC25A3, IQGAP3, ZDHHC23, PRKCA, ZNF469, ZBTB44, BEST1, ZHX3, ADAT1, MTR, ZBTB8B, IGF2BP1, GNA15, PPP1R16B, RPTOR, SGCD, SGSM3, IRAG1, ESS2, GPAM, PTGIR, NOS1AP, RIPOR3, MLXIP, C2, NECTIN1, MED1, TRABD2B, NOX5, RPS6KL1, NDUFA13, E2F7, GPR37L1, CPT1A, USP36, ENPP1, CFLAR, RTTN, KSR1, ARNT2, DAPK1, RPAP2, NDFIP2, HAGH, KIF21B, HOXA9, MBP, ERGIC1, CYFIP1, SLC6A19, CACNG8, KCTD17, KIF1A, SH3RF2, CD84, TMEM120B, TSEN34, MOV10L1, VPS37B, TOM1, LAMC3, AXL, GPD2, ACE, UGGT2, FAM47E-STBD1, KIF18B, COMMD7, TRPV3, KLC2, ATP8B3, QSOX1, GPSM1, P2RX6, GLYR1, MAPK13, HTRA3, ACO1, OPRL1, TANC2, DGKI, SPAG16, SCN2B, TUBB4A, TMEM91, TATDN2, LHX6, NDE1, SLC7A2, SULT2A1, CBX7, PPM1L, ST6GAL2, PIP5KL1, GABRQ, TIMM22, SELENBP1, AVL9, SHTN1, SEPTIN8, HTT, UBXN6, DMRTA1, PITPNM3, PADI2, CYTH3, PLXNA4, CUX1, PFKM, AGAP1, GPSM2, MYCL, AKAP13, ST6GAL1, FOXE1, RSAD1, SHKBP1, ARL17A, CYB5D2, ZFHX2, RALGAPB, ITPR3, ZNF81, TBC1D16, GALK1, RAD52, POR, NLN, LGALS8, GGT7, RARG, RAB27B, SBF1, BEAN1, WNT2B, LGR6, CHD5, RGPD8, BLOC1S6, LARS2, NREP, DGKH, BRD2, ERBB2, CBX6, MGLL, ZNF783, PNPLA6, CAMKV, CAMKK1, BSN, SEPTIN4, SPOUT1, SUFU, TMEM132B, SLC25A22, PRDM16, PROX1, TRAPPC10, GUCY1A1, PYGO2, CHD3, ZSCAN25, CDH4, PLEKHG4B, MGAT4A, PPM1J, PLCH2, DNAH2, SCN7A, PRLR, ZYX, SEMA3G, BACE2, TBC1D2B, GAB2, METTL8, RPS6KB2, IFT38, ZC3H12D, CDC42SE2, PSMB3, RNF169, KLK2, FZR1, RGPD5, ZNF501, ARHGAP26, AFF1, RER1, RTN4RL1, CELF6, KREMEN1, ZNF341, SCAMP1, RTN4RL2, ITGA10, SLC13A5, KCTD10, UBE2J2, ASIC1, SH3PXD2B, HOXA3, NEK3, CACNA1A, NLRC5, CDK2, TACC3, RIMS3, TFR2, LRFN3, MUC13, LAMA4, VPS13A, SLC25A45, PAX8, POLDIP3, BRWD1, ZNF208, SREK1, ADPRH, ACTN4, BNC2, GNA12, SLC6A7, LMOD1, HPCAL4, ETV1, PLEKHM1, TSNAXIP1, THEMIS2, RPL32, PKP1, ATCAY, ESR1, AQP10, NFAM1, POLR3H, FLOT2, ARFGAP2, FMNL3, MYOD1, ARF3, ATIC, CPEB3, ABI2, EIF4EBP2, FGD6, MARVELD2, ORMDL3, KLHL42, G3BP1, XYLT1, CTNND2, BRD4, ALG12, SNX25, SNX19, SF3B1, NPAS4, KPNA1, USP22, GALNTL5, LMTK2, HES2, DERL1, H2BC15, SNED1, PODXL, SLC9A8, VANGL1, PEX26, PPFIA1, VASH1, TBC1D20, STARD5, SLC6A6, SMARCD1, OAZ2, RECQL4, WDR19, RTL10, LRTOMT, CYP26B1, GJC2, FOXO3, UGT3A1, VPS37C, SF1, ARSI, ZFP3, MAN2C1, REEP4, BRPF3, ZNF746, RGS11, SLC9A5, SLC7A5, CCSER2, APP, PTPN21, FOXK1, CYP46A1, ASPNAT, MAP1S, CTRC, ABCC8, EYA2, KCND2, MAP3K3, REPIN1, S100A16, C1QL3, APTX, PIK3R5, TXNRD2, RHO, SIRT5, TRIOBP, AGPAT3, NAV1, PAPPA2, RNASEL, ITGA9, P2RY8, SRF, NEGR1, RNH1, CDON, NFASC, MAP4K2, ACOT8, KLC1, CLPTM1, TRPM4, PGAP6, CDS1, ALPK3, HECW2, TEKT1, SLC5A1, ZNF507, PPP1R3B, TEKT3, CNTNAP5, DHRS12, TNR, IFNAR2, HTR4, HIPK2, KAT2A, SMPDL3B, THSD4, PAK4, MICA, RPRD1B, THG1L, ABCD4, PISD, ADCY5, ZNF280D, FBXO32, DYNLL2, DAP, D2HGDH, BCL9L, PSME3, ZNF549, ZNF71, SIL1, TMEM129, SLC25A48, LTB4R, TXNL4B, PPWD1, TNKS, LYSMD4, TBC1D26, TMEM132C, SLC10A7, KCTD2, ASRGL1, BNIP1, CTDNEP1, FYCO1, ADAM11, PKNOX2, FMN1, IQSEC3, IL20RB, PBX1, SLC25A37, SP1, INO80D, TNS3, ZIC5, SH3TC1, NSD2, TENM4, NFATC2, DCTD, SLC16A4, MICAL3, IGFBP4, SEMA5A, GALNT10, HOXA13, HFE, KLF7, ATP10A, KLHL21, TM2D1, PTCH1, PARVB, CORO1B, CLEC4M, POFUT1, CDHR5, CRIP1, TG, MSH5, SYT2, EIF4E1B, TOLLIP, SDHD, NT5C3B, SOBP, IKBKG, GPATCH8, VLDLR, RUNX2, AGFG2, GLT1D1, GPC6, BCAP29, MLC1, SNPH, ZNF429, OAS2, IMPDH1, SCAP, ARL10, TBC1D10A, RNF170, CLEC4F, AIDA, TBC1D9B, BICD2, HIF1AN, HRH2, HNRNPUL2, PHF19, SLC6A12, RAP2B, ASCL5, PCYT1B, STON2, ZFP91, RAB26, ANKRD27, ZNF576, XRCC3, NDST1, KMT5A, PRKCE, COL4A4, BCL11B, NYAP2, COL21A1, MGAT3, TBC1D28, URM1, ZNF324, ZNF229

Column: supp_btv023_supplementary_table_3.xls-Intersection_Targets-Arndt
Caption: Supplementary Data
Genes (1542): TROAP, AMOTL2, DAB2, HIC2, FN1, MTR, PREPL, G3BP1, XPO7, PKIA, NTRK2, GRK3, PDP1, HS6ST2, PTPN9, BLCAP, ARHGAP5, SFN, CHMP1B, SEC62, PGAP1, LIN7C, ELF2, TNFSF13, LYVE1, EIF5A2, DDX17, TMEM144, LRP6, KCND2, UBXN4, PCBP4, FXYD3, DAG1, NECTIN1, HDAC4, ZNF74, ATP1B2, DNMT3B, MLEC, RPS6KB1, ARL10, RBM25, RUBCN, TMCC2, ARRB1, RFX4, IFT70A, TSC22D1, MAGI3, ZNF652, SLU7, MAGI2, OGT, ZNF254, DCP2, FBXO40, JADE2, IFNLR1, PODXL, RAD18, POLE, RIT1, CPEB4, ZBTB9, ZNF701, SEMA3A, DUSP6, ADGRB2, ALDH1A3, SLC25A29, KLF8, ARHGAP21, THBD, AK3, MAP4K2, XYLT1, ALKBH1, INTS6, USP46, KRAS, ACSL4, HECTD2, KBTBD7, GSDMA, BCL2L11, FGFR3, SEMA6A, MFAP3, CYLC2, XYLT2, SH2D4A, MAP4K4, PPP1R3D, MBNL2, OPA3, ADAM10, TSPAN12, ZNF607, PRKAB2, YTHDF2, HOXC11, HERC4, EIF2AK1, GRPEL2, BACH2, KLF16, ZNF41, SH2B3, STAU2, TFRC, SH3BGRL2, APAF1, GHRHR, COL6A6, INHBB, ZNF280B, SELENOI, BAP1, FNDC3A, TNN, CEP20, PFKFB4, CAB39, IPCEF1, EIF4A2, EBF3, TMPRSS13, CIRBP, PAK5, COXFA4, IRAK3, TEC, CABLES1, LOX, SMC1A, ELF5, ANTXR1, CNOT6L, AKAP11, ASCC3, ZEB2, ULK3, MAP3K11, NABP1, NUP58, PAX3, KLF14, ERG28, ELL2, SP3, AKAP7, GDPD5, YY1AP1, CLDN10, KLF5, CAMSAP2, MYT1L, IRS2, EPN1, SMAD3, DRP2, PHC3, NR1D2, ADAMTS5, AGO1, SYNJ1, FLNB, BIK, TMPRSS2, ZNF300, SOAT1, ATXN7, FMNL2, HMCN1, KCTD1, SORT1, ZNF763, CXCL12, NAA40, KPNA1, UBE2D3, RAB14, MAP3K5, GLIS3, WDR33, HEXIM1, ZNF286A, MYO7A, ERBB4, ST6GALNAC3, RYR1, HYAL2, RNF213, SP1, PDE8A, PSMF1, UVRAG, YTHDC1, CCN1, HMGA2, DYNC2LI1, ATXN1, GJA5, SEPTIN6, WASF2, RALB, CERS4, RTKN, ABR, VAMP4, SNX15, AGPAT3, EPB41L4A, GRM6, PLA2G4A, FAM114A2, HMGN1, H2BC18, RASSF5, RPIA, ERP44, SRGAP3, TBC1D14, ABLIM2, UFM1, TRIM25, B3GAT1, PLAG1, ASB14, HDAC9, ZC3H11A, MGAT4B, HNRNPU, DLX6, RBM23, SMC6, LDB1, FLI1, ZFP2, POGK, PTGES3, PFKM, SRGAP2, PEX2, CHN2, RNF182, GALNT1, ENSA, LGMN, DPYSL2, CREB3L2, AP2B1, DHTKD1, HTATSF1, SCN2A, ATXN2, CREB5, ACVR2A, MTMR9, DNAJB5, ROCK1, CLCN5, FOXO1, CHMP2B, STAM, DOCK9, EPHA10, AQR, FGFR2, CGRRF1, TCF4, NUAK2, YWHAG, TEX15, LIN28A, DERL2, GPC4, CELF2, DHX15, NEDD9, FAM3C, PRDM16, ABCG4, SLC24A4, ARHGEF9, SAMD8, SLC5A9, SEMA4B, SUMO3, SOX9, ALPK1, U2AF2, GRM5, NLK, SLC2A1, MDFIC, EPHB3, DLG2, MUC13, SCGN, EPB41L4B, ZNF618, RAB37, ZNF468, KLHL6, CLCN3, MPDU1, KIF3A, WNT16, CTSB, FKBP14, CCN4, EBF1, GLIS1, PIP4K2C, ACVR1B, FNDC3B, NKIRAS2, PTPRE, ZNF544, GRB10, CC2D1B, AKAP13, MTUS1, SGCD, ZFYVE1, RFWD3, XPA, TNFRSF11B, OTOR, MARCKS, ABHD17C, USP37, SENP7, ABCA13, DNM3, DCDC1, CRIM1, ATP8A2, BAZ2A, DYRK1A, HDGF, PRDM1, MPZL1, ENAH, ARHGAP12, BSN, MAP3K21, CYB561, CLTCL1, MEST, KCTD15, MID1, SLC61A1, ARHGEF12, FRAT2, DCUN1D1, GCLM, ELOVL2, YWHAE, CD93, RFTN1, TESMIN, RGS12, ADAMTS3, SIRPA, SYPL2, ADGRG1, MGLL, LMBR1L, ZNF521, PDE7B, C5AR1, PRTG, NFATC1, EIF3J, SLC71A2, FEM1C, E2F3, BCAT1, BZW1, PKD2L2, CCNL1, TLK1, PHF21A, ZNF528, USP31, TACC1, HEY1, ADAM28, RUNX3, GNG12, CORO2B, C2CD2L, BCL11B, MSS51, FRYL, KCNT2, HSPA5, SYNE2, BPTF, ECI2, ZXDB, CRISPLD2, SH2D1B, EYA3, ZNF700, DRG1, OSBP, AKR1B1, IPO7, TRPM6, PDE10A, TBC1D15, MYO1D, NDUFB5, HABP4, GFRA1, NT5C, MOB4, CGGBP1, VAX1, TAF8, BRCC3, RABL3, HDLBP, RGS3, GMFB, GABPB2, FZD3, UBE4A, FOXE1, PLEKHM1, CDC14B, CUL5, MUC4, KIF21B, UPF1, CREBZF, ENC1, ACTG1, LCP1, H2BC21, ARHGAP17, SLC35F6, TICAM1, SLC39A14, MCMBP, VASN, PPP2R3A, ARAP2, TRIM55, DNM1L, NDN, NUDT16, LRP2, ATP8A1, BRMS1, CHST10, CCN2, PCYT1B, BIRC2, HORMAD2, PLCL2, DSCAM, CCDC88A, BTN2A2, ZNF14, PER2, MACROD2, IKZF1, DAGLA, AHCYL1, ZBTB43, SNED1, HCK, GRIA4, UBE2W, NRSN1, ANKRD33, KANK2, PLAGL2, ODF2, IDH1, AQP9, CHST7, G6PC2, ZNF516, TMOD2, CCDC80, HIP1, GAREM1, PDE5A, KYAT3, ELOVL6, PSD3, NFAT5, VPS26A, SLC25A36, RNF216, DENND4B, KDM5C, SOS2, IGFBP5, PLA2G15, SLC39A8, EPB41L5, SLC4A4, FAM135A, RYBP, PLEKHH2, UBE2Z, TTC39A, ZBTB10, AK2, IGFBP4, DMBX1, TBC1D12, SLC23A2, ZNF547, KIAA1217, GNPNAT1, ABHD4, SLC25A11, MYO6, TBK1, TSNAX, SH2D1A, CRKL, ARPC5, CAPZB, ATXN2L, ZFHX4, ATP10D, CLEC5A, HLTF, CCDC88C, ERGIC2, FRMD4A, MCC, TNKS, SERF2, ACAP2, NANOS1, XPO4, OR7D2, SPSB4, TMEM116, VGLL2, TENT4B, NDUFC2, YES1, SLAMF1, VEZF1, CLASP2, GTF3C4, ZSCAN32, TRIM68, HDAC7, SYTL4, RIMS1, FBXW7, CANT1, AP3S1, ONECUT1, SEC24A, CACNA2D2, SATB2, ACTB, GABRE, MBD2, ZHX3, DDI2, RCBTB1, ZNF329, SLC7A1, ERG, UTY, FOXJ2, FBXO9, RPAP2, PGD, SUCO, TIAL1, PIKFYVE, KCNC2, RLIM, SLC13A5, CPEB3, BBOF1, CDK14, EDEM1, EEA1, TBL1XR1, UBR7, ANGPT2, LYST, CAMK2D, SBDS, NEO1, TOP3A, SVEP1, TUBB1, CHKA, MAML1, SLC9A2, ZHX2, TRIM2, ZNF614, ZNF282, DNAH10, CFTR, RICTOR, PLEKHG1, TMOD1, CHST15, BOLL, FAM13A, SENP2, ACP2, GPR180, PRKD1, RNF170, CTNNBIP1, ATG14, FOXP4, ZNF615, SAXO6, SLC41A1, CDH5, ZNF687, FSD1L, COL4A3, PRPF38B, SEPTIN11, PAN3, SLC12A8, EML4, SNX24, CYSLTR2, EXOC5, NAGLU, ABL2, PTGER2, KDM2B, LARP4, RCAN1, ATP2B2, SBF2, SERTAD2, PAK1, SENP1, ABCE1, ELK4, ZFP1, CYP20A1, MEIS1, TULP4, GABRA3, LMNA, TAGLN2, PAIP2B, SMUG1, DDX46, SLC16A1, DMRT3, NET1, SKP1, CNOT1, PDCD1LG2, CS, NEUROD6, CHD2, VAPA, DPP9, AGFG1, ACTR2, NIP7, RASAL2, ZBTB46, DAAM1, STAC, SGCZ, GCC1, ZNF493, NPTX1, CHCHD3, SULT4A1, ZNF586, ZFYVE26, HEG1, DPP4, SUMO1, EPS15, GATAD2A, KCNMB4, ETS2, ANO6, ARID2, KDSR, TMEM123, CAPRIN1, AFF2, PRICKLE2, ORC2, POFUT2, TP53INP1, APCS, OTX1, RABIF, PTPRB, MAPRE2, LNPK, ATP13A4, RCOR1, COL6A2, CARF, GTF2A1, ARHGEF3, TENM2, ZNF568, SMAD4, SEC31B, TXNDC12, SLITRK1, AGAP1, CRTC1, DIAPH1, SPOP, NUAK1, ABHD2, SLC38A12, RNF111, SIKE1, ANKRD40, ZNF436, PHF20, SLC35F1, NR4A2, TNPO2, HOXB6, SRRM2, CD200, TFAP2A, DIPK2A, PIGK, AKAP10, PI4K2A, DNAJB11, AP4E1, NAPRT, FBXW11, GCC2, SWAP70, VAMP3, CNTN4, SZT2, PPARD, ERMP1, RPS6KA1, SEC14L4, RFX3, PSAT1, AP1G1, PEG10, TCHH, SYNM, TGFBR1, CRLF3, SLC26A4, ARHGEF6, DACH1, CTLA4, ZNF250, SIK2, NPY2R, RCAN3, DIP2A, ARF3, CPLX4, SIK1, NCSTN, GJA3, AHR, WASHC4, WNT7A, SLC2A6, HEMK2, EXOC8, NR2F2, ARHGAP31, STIM2, NAP1L1, ARRDC3, KCNJ12, GABRP, MED13L, SF3B3, HS6ST1, BTN2A1, BMP3, PPP3CA, AP4S1, IL10RA, DLC1, CCDC39, RPS6KA3, ZBTB18, NUP210, AQP11, VPS54, TNPO1, SEC22C, CHRNB2, CREBL2, KLF4, SKA2, ACACA, ZNF202, PMAIP1, MYRF, CCNG2, DNAAF4, PRKX, EMILIN2, CYFIP2, MEGF10, NRIP3, LEF1, CCBE1, RAD50, NRP2, CPAP, GLIPR1, ADAM19, IL12RB2, ABCA1, ATRX, SERPINA9, ZNF708, SAP30L, MAP3K3, IREB2, SLC1A2, PIGH, HECW2, FUT4, KCNV1, UBASH3B, SIX4, ASCL4, PURB, ASAP2, IGF2BP3, NDFIP2, LPXN, ZNF138, SRRM4, CAMKK1, CARHSP1, JKAMP, COL24A1, TMEM100, SLC19A3, NLN, CNOT4, SLC8A3, PCDH17, TRPM2, CLINT1, ZNRF2, HECTD1, FBXO45, RIMKLB, BAG4, HOXA1, GCA, FMNL3, RASSF6, OXER1, AP3M2, AREL1, RSL1D1, UBA6, MPZL2, RREB1, LRRK1, APH1A, ZNF418, NT5C1B, SERPINE1, ATP8B4, ZBTB33, ATXN7L3, ZNF480, CDH2, GMPR2, CFL2, CD6, RAB30, PPP1R1A, SERAC1, CCND2, ARHGEF39, PTBP3, MED27, TNFRSF19, ZNF563, ZNF471, PSMD5, SLC26A9, UBXN2A, ATP11A, PPARA, SRGAP1, FGF13, CACYBP, KCTD8, BRD8, SP4, TIPARP, RC3H1, PAK4, CDC27, EHD4, ARL5A, TNRC6A, GOLGA1, ZNF28, MAVS, PAQR8, PXN, GABARAPL2, ZSCAN2, LRRTM3, CDK6, DLG3, NUCLEOLIN, SMARCA4, ERO1A, TLL1, PCDH20, CELSR1, ATP2B1, PCBD2, SFXN1, SLC7A8, TBC1D10B, IYD, ACTR3, KIF13A, MYO5A, PRKD3, HMGCLL1, RERE, KCNJ14, FYB1, FSCN1, EFNA1, MED29, SMG1, NFS1, UNC5D, ZMYM4, ATP13A2, CASP10, BACE1, PAN2, THRAP3, SOX11, UNC5CL, MED20, USP45, ARL5B, HPCAL4, CBFB, PARP14, DYRK1B, TRAM1, CRK, HOMER1, PTPN3, RGS7, CABP1, RAD51B, NAA15, RASL10A, NCK2, ZBTB6, ZC3HAV1, FGF5, TDP1, EFNB3, TRDMT1, TSHR, GPR62, SLC47A2, KLHL31, FANCA, ATXN10, ZFP90, SPTB, ALPK3, MANBA, TFEC, NLGN1, GGT7, RAB11FIP4, HDAC2, COASY, ABRAXAS1, LMO3, EFNA3, REEP1, JPH1, PCTP, TBX5, NCS1, LYSMD3, LPGAT1, CASZ1, NDUFAF6, RAB21, SRI, PIK3C2B, UNC13A, CD1D, DHX58, MMP16, CTNNA2, PLEKHA8, HIF1AN, GTPBP8, VPS36, APPBP2, TET2, ZFPM2, PDGFD, RHOQ, DCUN1D3, KLF17, TRIM62, ESCO2, MKLN1, STARD8, SLC38A2, RIN2, PBX3, DLG4, ADRB3, PRCP, RAB18, HS2ST1, COX4I1, SLITRK4, GIGYF2, GPD2, CCDC91, ROGDI, ZNF333, SLCO2A1, RCN1, GLYR1, BTG2, CHP1, SLC4A5, OLFM1, TRPM8, XIRP1, SRP72, RAPGEF2, AKAP8, CEP68, TLE4, BRCA1, SBSPON, HTR2C, FRS2, TBPL1, NOS1, CAMK1D, TRPV4, ZBTB14, DOCK4, ERF, SPRED1, ERLIN1, SNW1, REV3L, STAT6, WBP11, GOPC, BICD1, SLC6A7, NUP153, SFXN5, USF1, SUV39H1, MAF, SNX6, DNAJA3, PTGFR, TOMM40L, XDH, ARHGAP29, PDE4D, NHERF2, IGF1R, DDC, FLRT1, NUDT21, TENM1, APTX, ITCH, NGEF, ELAVL1, RBBP5, TSPAN6, NAMPT, POU3F2, LUZP1, ZNF423, LARP4B, IVNS1ABP, IL33, NEXMIF, MRGBP, AGPAT4, SLC25A23, AQP2, ZKSCAN5, CNEP1R1, MYO18A, PMEPA1, GIGYF1, SLC36A1, ZNF439, AARS1, LDLRAD3, CCDC59, ZNF813, UNG, GABRA4, CSGALNACT1, ITGA3, GOLM1, MED13, SLC5A8, SCARA5, ABCB8, SOCS4, IGFBP6, ZNF451, AFF3, GLCE, MAP3K1, EYA4, PHOX2B, KIF1B, TBX15, ATF6, ZNF395, GPHRA, SMAD5, CDC50B, ARHGEF10, HNRNPUL2, FOSL2, ATXN3, TLN2, TBC1D22B, KCTD2, RASA1, GIT1, MAP2K4, MAP9, MMP11, SH3D19, ERMN, RPS6KA6, CRNKL1, PTPN12, UBE2D4, IKZF2, ENPEP, SLC4A10, INSIG2, ZNF605, ATG16L2, SLC2A12, ZDHHC8, ADI1, ARHGAP6, UHMK1, ZNF107, TERF2, NCOA3, BLOC1S2, NSD3, DTNBP1, GXYLT1, BTG1, VAV3, WARS2, CMPK1, NRCAM, ADPGK, SCARB1, SLC35B4, TRPC6, CYP7B1, DCTN4, STX16, FBXL3, SLC27A1, UCK1, SH3PXD2A, ADO, PDCD4, TP53BP1, RAP1GAP2, MAP3K6, MMP20, NPHP3, TMEM9B, PPM1D, SSR1, NFIB, EPHA3, RIN1, INPP5F, STX5, NKTR, PTCH1, RAP2B, CPEB1, VANGL1, OSGIN2, GLS, WNK1, GOT2, PITPNA, C11orf58, ABHD17B, PTCHD1, FZD4, EPHA4, PMP22, ZNF273, NCEH1, PPIP5K2, CORO2A, KCNA1, PSME4, ARHGAP22, FANCC, BATF, SYT14, DBX2, NAA50, CAST, ZNF100, NDST1, P3H2, KIAA0319, KPNA4, XRRA1, ZNF140, PBRM1, NTRK3, RBM3, CAV2, ITGA10, SLC25A25, PPARGC1A, DLGAP2, CIC, ACBD5, NRXN1, STX6, IL4R, GOLGB1, FDX1, SET, CRNN, MON2, USP42, HEPHL1, ZNF621, FRMD5, PHKB, NUDT4, FAN1, GANAB, PEAK1, SLC45A3, TRMT2B, TST, TENT2, ARFGEF1, SS18, EIF4B, CAMKK2, SLC17A5, PKN2, MAP1B, SPCS3, MGAT5B, FZD6, MAOA, SLC30A5, NLE1, ZKSCAN1, RAG1, TIMM10, RAX, CASP2, TDRD1, GAS2, CNOT6, BCAP29, RPS6KA5, INTS9, FCHO2, SPTLC2, LRP8, SULF1, ZNF208, HHEX, TMEM18, MRTFB, RECK, KCNJ10, ESR1, ANTXR2, CITED2, CMTM8, ITGB8, ADCYAP1, COL11A1, CLDN12, SLC35F2, PUM1, ELMO1, SLN, POFUT3, LPIN2, MMRN2, NEDD4L, UBE2J1, JPH2, NTN4, PDIK1L, CD28, HK1, TGFBR2, RAP2A, TSPYL4, ELOVL4, ADAM12, PAPSS2, AP3M1, DNAJC21, FGFR1, ZNF783, VPS13B, TPM3, AKAP12, TMPRSS11B, SLC9A5, NINJ1, RNF34, NFE2L1, RBPMS, ARMCX3, RPE, CACHD1, UBTF, SLC16A4, CD84, EMP1, ANKRD42, BRPF3, POMT2, DEDD, ESCO1, UXS1, CBFA2T2, CERS3, SSH2, SLC11A2, EIF4EBP2, TRIM13, GPR158, SNX27, SRSF6, CTNND1, GK, KDM6A, GAB3, ZNF593, BCL10, GCSAM, SH3BP5, KCTD16, MESD, AQP4, POPDC2, SACM1L, CD47, GABARAPL1, ONECUT2, FLRT3, ZC3H12C, MRPL17, SMCHD1, GLI3, MLLT3, FBXO3, EXOC2, DTD1, CPSF6, KCNK5, PALM2AKAP2, SCN3A, DPPA4, CD40, ICMT, NYNRIN, MAPK14, POGZ, RNF4, ST8SIA3, TRIM33, PCBP2, RAB27A, CDCA3, RNF41, KIF3C, MYEF2, AMIGO2, IFNAR1, RAPH1, FGD6, NCALD, BTBD3, TDRP, ZFYVE9, FZD7, FBXL4, PHACTR4, AUTS2, TMC4, ZNF514, ZNF302, CLSTN1, BMPR2, ARL6IP5, ZNF611, ADRA1D, MAPK4, CIITA, UBQLN4, ALS2, CARMIL1, PTGR2, GRHL3, FZD9, PPFIA1, CFAP91, LCOR, TXLNG, RAD23B, ARRDC4, TRAPPC8, FNIP1, NRIP1, AK5, MAPK11, SLC16A12, PKNOX2, ARHGAP24, STK38L, KCNA4, MAPK1, ZDHHC2, RNF43, RRM2B, SPIRE1, SOCS7, INO80, TRAPPC10, H2AX, LASP1, ERC1, ZNF420, NEUROD1, ZNF440, ZNF331, ATPAF1, PRPS2, BCR, PPP1R9A, ATP1B4, ZNF317, PI4K2B, MBNL3, SPRY4, GPR61, TMEM117, YOD1, HTR1F, ECHDC1, OS9, NDUFS2, SLC39A11, CNR1, DCN, ZDHHC15, CLOCK, FXR1, XRN1, SNRNP48, BLOC1S6, SOX4, WIPF2, POLR3A, SPTY2D1, ARFGEF2, STAG1, SEMA4F, SLC4A7, QRSL1, SCAMP3, SEC63, PRPSAP2, CACUL1, CACNB2, ATF1, HMGB3, PLXND1
